Paper: PMC9201551
Source: Rummagene, which extracts columns of genes from supplementary tables. Genes are given as human symbols even where the study used another organism, and not in the table's order.

Column: main.nxml--Upregulated-DEM_network
Caption: (ACTB, HNRNPA1, MAPK1, YWHAB, VCL, ACTG1, CDK2, PPP2CA, HDAC1, XPO1) and were demonstrated respectively (**Table 2**)  Top 5 genes in network of Upregulated/downregulated differentially expressed miRNAs by degree methodScoreHDAC1XPO1PPP2CACDK2ACTG1
Genes (5): ACTB, HNRNPA1, MAPK1, VCL, YWHAB

Column: main.nxml--Unnamed_3
Genes (5): ACTG1, CDK2, HDAC1, PPP2CA, XPO1
